Paper: PMC12072879
Source: Rummagene, which extracts columns of genes from supplementary tables. Genes are given as human symbols even where the study used another organism, and not in the table's order.

Column: jcm-14-03216.nxml-Table_5-Unnamed_0
Genes (6): COL1A1, PKD1, PLEC, POLG, PRSS1, TTN
